Paper: PMC11399863
Source: Rummagene, which extracts columns of genes from supplementary tables. Genes are given as human symbols even where the study used another organism, and not in the table's order.

Column: jgo-15-04-1464.nxml-Table_1-Protein
Genes (12): EPHB4, SEMA6B, MLN, CHST15, EPHA4, THSD1, LIFR, CDH1, C1GALT1C1, OLFM1, IGF1R, KDR
